Paper: PMC10651353
Gene lists read by software from the paper's tables and supplementary files (Rummagene). Names were converted to human gene symbols, whatever the organism studied; row order is not kept.

Column: 1002181_sup_1.xlsx-Sheet_1-Unnamed_1
Genes (98): MAP2K5, FYN, MAPK8, EPHA4, EGFR, EPHA5, CA14, HTR2A, BCR, ABL1, MAPK9, BRAF, ABCB1, TIE1, PIP4K2C, ABCG2, SYK, CDK7, RAF1, CSF1R, HCK, PDGFRA, MAP4K1, MAPK14, TBXAS1, RET, EPHB6, EPHB3, MAP3K20, SLC6A4, IRAK1, CLK1, CA9, CA7, CA1, FLT3, ERBB2, MAPK10, HDAC2, STK17A, EPHA2, KDR, CDK19, NTRK3, CA6, YES1, EPHB2, CA2, EPHA1, CA12, TNNI3K, MELK, FRK, TYK2, EPHA3, EPHB1, SRC, GAK, CA3, NQO2, PIM1, KIT, EPHA8, TAOK3, ABL2, JAK3, FGR, STK10, SLC22A2, JAK2, SLC47A1, LYN, HRH2, CLK4, TEK, LRRK2, EPHA6, DDR2, CSK, TAOK1, LCK, PLK4, HIPK4, PRKCA, HDAC3, BLK, HDAC6, EPHB4, CA4, CA13, PIM3, MC4R, NTRK2, RIOK2, DDR1, HDAC1, PDGFRB, SLC47A2
